Paper: PMC5989733
Gene lists read by software from the paper's tables and supplementary files (Rummagene). Names were converted to human gene symbols, whatever the organism studied; row order is not kept.

Column: mmc2.xlsx-Downregulated_Genes-ID
Caption: Table S3. RNA-Seq Dataset with Comprehensive List of Upregulated and Downregulated Genes in RA-Treated versus CT-Treated hiPSC-L1-CMs at Day 30 of Differentiation
Genes (1824): A2M, AARS2, AASS, ABAT, ABCA1, ABCC1, ABCC5, ABCD4, ABHD16A, ABHD18, ABHD2, ABI1, ABLIM1, ABRA, ABTB2, ACAA2, ACACB, ACADM, ACAT1, ACBD3, ACE2, ACER3, ACO1, ACOT11, ACOT13, ACOX3, ACP2, ACSL4, ACTA1, ACTA2, ACTB, ACTC1, ACTN1, ACTN2, ACTR10, ADAM19, ADAM28, ADAM9, ADAMTS3, ADARB1, ADCK1, ADD1, ADD2, ADGRB3, ADGRL3, ADGRL4, ADGRV1, ADH5, ADK, ADPRHL1, AFAP1L2, AFF1, AFF2, AFF4, AFG3L2, AGGF1, AGL, AGPAT2, AHNAK2, AHSA1, AHSG, AIF1, AIF1L, AIFM1, AIFM2, AKAP12, AKAP13, AKAP14, AKAP6, AKIRIN2, ALAS1, ALDOA, ALG11, ALKBH7, ALKBH8, ALPK2, ALPK3, AMMECR1L, AMPD3, AMY2B, ANK2, ANKRD1, ANKRD10, ANKRD13A, ANKRD13C, ANKRD18A, ANKRD44, ANKRD50, ANO5, ANTXR1, ANTXR2, ANXA7, ANXA8, ANXA8L1, AP1M1, AP3S2, APBB1, APEX1, APH1B, APOBEC2, APOC1, APOO, APOOL, APPBP2, ARAF, ARF4, ARFGAP3, ARFGEF2, ARG2, ARHGAP26, ARHGAP31, ARHGAP35, ARHGEF12, ARHGEF15, ARID1B, ARID2, ARID5B, ARIH1, ARIH2, ARK2N, ARL6IP4, ARL6IP5, ARLN, ARMC9, ARMCX2, ARMCX3, ARMH1, ARPC1B, ARPP19, ARSB, ASAH1, ASAP1, ASF1A, ASNS, ASPG, ASPH, ATAD1, ATCAY, ATE1, ATF6, ATF7IP2, ATG12, ATG14, ATG9A, ATOSA, ATP10A, ATP11A, ATP1A1, ATP1B1, ATP2A2, ATP5F1B, ATP5F1C, ATP5F1D, ATP5F1E, ATP5MC2, ATP5MC3, ATP5MF, ATP5MG, ATP5PB, ATP5PD, ATP5PO, ATP6AP1, ATP6V0C, ATP6V0D1, ATP6V1G1, ATP8A1, ATP8B2, ATP9A, ATXN1, ATXN2, ATXN2L, AUP1, AURKAIP1, B2M, B3GALNT1, B4GALNT3, BAG3, BAMBI, BASP1, BBS9, BBX, BCAP29, BCAS4, BCKDK, BCL6, BET1, BGN, BICRAL, BIRC3, BLTP2, BLZF1, BMP2, BMP6, BNIP2, BNIP3L, BOK, BOLA3, BPNT2, BRAP, BRD9, BTBD1, BTG3, BTRC, BUD31, BZW2, C10orf71, C12orf57, C18orf21, C1QL3, C1orf105, C1orf56, C2CD3, C3, C5orf15, C6orf62, CA12, CAB39, CAB39L, CACNA1C, CACNA2D1, CACNG7, CADM1, CALD1, CALU, CAMK2D, CAMKK2, CAMSAP1, CAMTA1, CAND1, CAP2, CAPN14, CAPN3, CAPNS1, CAPZB, CARTPT, CASK, CASP9, CASQ1, CASQ2, CASTOR2, CASZ1, CAVIN1, CAVIN3, CAVIN4, CBFA2T2, CBX4, CC2D2A, CCDC117, CCDC141, CCDC160, CCDC80, CCDC82, CCDC91, CCDC97, CCL18, CCL2, CCM2, CCN4, CCNDBP1, CCNG1, CCNK, CCNY, CCT8, CCZ1, CD151, CD44, CD47, CD55, CD59, CD63, CD81, CD99, CDC42, CDC42BPB, CDC42EP2, CDH10, CDH11, CDH2, CDIPT, CDK2, CDK6, CDKN1B, CDV3, CDYL2, CEACAM3, CEBPD, CELF2, CEMIP, CEP112, CFAP126, CFAP43, CFAP47, CFL1, CFL2, CFLAR, CGNL1, CHCHD10, CHCHD2, CHD2, CHD8, CHI3L1, CHMP4B, CHMP5, CHN1, CHN2, CHP1, CHPF2, CHRM2, CHSY1, CHSY3, CIAO2B, CIMAP3, CIRSR, CISD3, CKM, CKMT2, CLEC2B, CLMP, CLPX, CLTC, CNN1, CNOT11, CNOT2, CNOT4, CNPPD1, COA8, COG5, COL11A2, COL18A1, COL1A1, COL4A1, COL4A2, COL5A1, COL5A2, COMMD3, COMMD6, COP1, COPG1, COQ2, CORIN, CORO6, COX4I1, COX5A, COX6B1, COX7A1, COX7A2L, COX7B, COX7C, COX8A, CPEB1, CPEB4, CPQ, CPT1B, CRABP1, CREB5, CREBRF, CREM, CRIM1, CRIP1, CRMP1, CRY1, CRYAB, CRYBA2, CRYBG3, CSDE1, CSF3, CSNK1A1, CSNK1D, CSNK1G3, CSNK2A2, CSPG5, CSRP1, CSRP2, CSRP3, CSTB, CTDSP1, CTNNA3, CTNNAL1, CTSA, CTSB, CUTC, CUX1, CX3CL1, CXCL1, CXCL5, CXCL8, CYB5R1, CYB5R3, CYC1, CYCS, CYP1B1, CYP26A1, CYP26C1, CYP2J2, CYP51A1, DAAM1, DAB2, DAB2IP, DACT1, DAD1, DAP3, DAPK3, DBNDD2, DCAF5, DCBLD2, DCTN2, DCUN1D4, DCX, DDC, DDHD2, DDTL, DDX24, DDX39A, DDX49, DECR1, DEGS1, DENND4A, DENND4C, DENND5A, DENND5B, DGKD, DGKG, DGKH, DHDDS, DISP3, DIXDC1, DLAT, DMPK, DMWD, DNAAF1, DNAAF3, DNAJA1, DNAJA4, DNAJB5, DNAJC12, DNAJC15, DNAJC16, DNAJC18, DNAJC21, DNAJC4, DNAJC7, DNER, DNLZ, DNM1L, DNPEP, DOK4, DOK6, DORIP1, DOT1L, DPF3, DPM1, DPP7, DPP8, DPY19L1, DPY19L2, DPY19L3, DPY30, DPYSL3, DRAM2, DRC8, DSC3, DSTN, DTNA, DTWD2, DUOXA2, DUSP16, DUSP22, DUSP3, DUSP5, DVL3, DYNC1LI1, DYNC1LI2, DYNLT3, DYRK2, DYSF, EBF3, ECE1, ECHS1, ECI2, ECPAS, ECSCR, EDEM3, EDIL3, EDN1, EDN3, EDNRA, EEF1A2, EEIG1, EFR3A, EGF, EGLN2, EID2, EIF1B, EIF2AK3, EIF3A, EIF3I, EIF3K, EIF5A2, EIF6, ELAVL2, ELF1, ELMO1, EMC3, EMC4, EMILIN2, ENO1, ENO2, ENO3, ENTPD6, ENTREP1, EOGT, EPAS1, EPB41L1, EPB41L3, EPB41L5, EPC2, EPG5, EPHA7, EPHB2, EPHX4, EPS15, ERAP1, ERBB4, ERCC1, ERCC6L2, ERICH5, ERO1A, ERVMER34-1, ESD, ESR1, ESRRG, ETFB, ETS2, ETV5, EVI5, EXOC8, EXOG, EXT1, EXT2, FAABTP, FAF1, FAM114A1, FAM13B, FAM162A, FAM168A, FAM219B, FAM241A, FAM32A, FAM47E-STBD1, FAM78A, FAP, FASTK, FASTKD1, FAT1, FBH1, FBN2, FBXL13, FBXL17, FBXO11, FBXO25, FBXO28, FBXO32, FBXO33, FCF1, FDFT1, FEZ2, FGF10, FGF18, FGF2, FGF7, FH, FHL1, FHL2, FIBP, FIGN, FILIP1, FKBP11, FLT1, FN3K, FNBP4, FNDC3A, FNDC3B, FNIP2, FOXF2, FOXN3, FOXO1, FOXP2, FPGS, FREM1, FRMD3, FRY, FRYL, FSCN1, FSD1L, FTH1, FXYD1, FYCO1, FYN, FZD3, GAB2, GABBR1, GABRA2, GADD45A, GAPVD1, GAS2, GAS6, GATA6, GATB, GATD3, GBA2, GBE1, GBP3, GBP4, GCH1, GCHFR, GCOM1, GDAP1L1, GDAP2, GDF15, GDF2, GEM, GFM2, GFOD1, GFPT2, GGA2, GGT7, GINM1, GJA1, GLRX, GLS, GLT8D1, GLYR1, GMPR, GNA14, GNAQ, GNB2, GOLIM4, GOSR1, GOT1, GOT2, GPC2, GPC4, GPHRA, GPI, GPNMB, GPR143, GPR155, GPR176, GPS2, GPX3, GPX4, GRAMD1A, GRIA2, GRID1, GRPEL1, GSK3B, GSN, GSTK1, GSTM3, GSTO1, GSTP1, GTF2A1L, GTF2I, GTF3C1, GUCY1A1, GUCY1A2, GUCY1B1, GYG1, HABP4, HACD1, HADHB, HAGH, HAND1, HAPLN1, HAX1, HDAC6, HDAC9, HDIP1, HDLBP, HECTD1, HERC1, HERPUD2, HIF1A, HIGD1A, HIPK3, HIRA, HK1, HLTF, HMBOX1, HMGN3, HMOX1, HNRNPA2B1, HNRNPA3, HNRNPR, HOPX, HRC, HSD17B11, HSP90B1, HSPB1, HSPB2, HSPB3, HSPB8, HTRA1, HTRA3, IARS2, IDH3A, IDH3B, IDH3G, IDS, IER3, IFI27L2, IFI30, IFITM1, IFITM2, IFT74, IGF1R, IGF2, IGFBP3, IGFBP7, IGFBPL1, IKBIP, IKZF5, IL13RA1, IL13RA2, IL18R1, IL1R1, IL32, IL33R, IL3RA, IL5RA, IL6, IMMT, IMPA1, INA, ING4, INHBA, INO80D, INPP4B, INPP5A, INPPL1, INSR, INTS1, IQCJ-SCHIP1, IQSEC1, IRAK3, IRF1, IRF2BP2, IRS1, IRX2, ISCA1, ITFG1, ITGA1, ITGA11, ITGA7, ITGAV, ITGB1, ITGB1BP2, ITGB3, ITLN2, ITPR1, ITPR2, ITPRIP, ITSN2, JAK1, JMJD6, JPH2, JTB, JUP, KANSL3, KAT2B, KCNA6, KCNMB3, KCNQ1, KCNQ5, KCTD10, KCTD16, KCTD20, KCTD8, KDELR2, KDELR3, KDM4C, KDM6A, KEL, KIAA1191, KIAA1671, KIDINS220, KIF13A, KIF1C, KIF2A, KIF5C, KIFAP3, KIFBP, KLC1, KLF12, KLF6, KLF7, KLHDC10, KLHDC2, KLHDC3, KLHDC9, KLHL1, KLHL13, KLHL2, KLHL21, KLHL24, KLHL42, KMT2C, KPNA1, KPNA6, KRABD2, KRABD3, L1CAM, L3HYPDH, L3MBTL2, LACC1, LACTB, LAMA4, LAMC1, LAMTOR2, LAPTM4B, LARP1, LBP, LCLAT1, LDHA, LDLR, LDLRAD3, LDLRAD4, LEF1, LEFTY2, LETM1, LGALS3, LGI4, LIMCH1, LIMK2, LIMS1, LIMS2, LIN9, LMAN1, LMAN2, LMBRD2, LMCD1, LMO2, LMO7, LMOD1, LMOD2, LNPK, LOX, LOXL2, LOXL4, LRCH1, LRFN5, LRIG1, LRIG3, LRP10, LRP12, LRRC39, LRRC49, LRRC59, LRRC75B, LRRFIP1, LRRN3, LRRTM2, LSM1, LSM7, LSS, LTAP1, LTBP1, LTBR, LUM, LYPLA1, M6PR, MAB21L2, MACF1, MAF1, MAFK, MAGED2, MAGI1, MALT1, MAML3, MAN1C1, MANEA, MANSC1, MAOB, MAP1B, MAP1LC3B, MAP1LC3B2, MAP2K1, MAP3K20, MAP3K8, MAP4, MAP4K3, MAP4K4, MAP4K5, MAP6, MAP9, MAPKAP1, MAPKAPK2, MAPRE1, MARCKS, MASP1, MAT2B, MATCAP2, MATR3, MBD4, MBTPS2, MCAM, MCRS1, MCUR1, MDH1, MDH1B, MDH2, MDM2, ME3, MED12L, MEDAG, MEGF8, METTL6, MFGE8, MFN1, MFN2, MFSD11, MGAT4B, MGST3, MICAL2, MICAL3, MICOS10, MICU1, MID1, MIER3, MITF, MIXL1, MLF1, MLIP, MLLT11, MLYCD, MME, MMP15, MMP16, MMP2, MMRN1, MOAP1, MOCS1, MPDU1, MPPED2, MRAS, MRPL12, MRPL15, MRPL17, MRPL23, MRPL30, MRPL35, MRPL38, MRPL41, MRPL42, MRPS10, MRPS17, MRPS18A, MRPS18C, MRPS25, MRPS30, MRPS5, MRPS6, MSMO1, MSRB2, MSRB3, MTA3, MTCH1, MTCL3, MTF2, MTFMT, MTFR1, MTFR1L, MTHFD1, MTMR9, MTRES1, MTRR, MTURN, MTUS2, MXI1, MXRA7, MYBPC3, MYH11, MYH6, MYH7, MYL12B, MYL2, MYL3, MYL4, MYL7, MYL9, MYLK3, MYNN, MYO18B, MYO1B, MYO1E, MYOCD, MYOF, MYOM1, MYOZ2, NAA60, NAE1, NAPG, NARS1, NAV1, NCALD, NCAM1, NCOA1, NCOA2, NCOA4, NCOA7, NCSTN, NDNF, NDP, NDRG1, NDRG2, NDRG4, NDUFA1, NDUFA13, NDUFA5, NDUFA6, NDUFA8, NDUFA9, NDUFAF2, NDUFAF4, NDUFAF5, NDUFB1, NDUFB3, NDUFB5, NDUFB7, NDUFB9, NDUFC1, NDUFS2, NDUFS3, NDUFS4, NDUFS5, NDUFS6, NDUFV2, NDUFV3, NEBL, NECAP2, NECTIN3, NEDD9, NEGR1, NEXN, NFAT5, NFE2L2, NFIA, NFKB1, NFKB2, NFX1, NFYC, NGFR, NIT2, NKAIN2, NKIRAS1, NKX2-5, NMNAT2, NOD1, NOL9, NOMO2, NOP10, NOTCH2, NOX4, NPAP1, NPPA, NPPB, NPY, NR1D2, NR1H2, NR2F1, NR3C1, NREP, NRG1, NRIP1, NRN1, NSG2, NT5C3A, NTAQ1, NTN4, NUDCD1, NUDT4, NUP37, NXPH4, OAZ1, OBSCN, OCIAD1, OGA, OGDH, OGT, ORMDL3, OSBP, OSBPL10, OSBPL11, OSBPL8, OSCP1, OSGIN2, OSMR, OST4, OTOGL, OTX2, P2RX1, P2RX3, P3H2, P4HA2, PACS1, PAFAH1B2, PAG1, PAIP2, PAK1IP1, PAK2, PALLD, PALM2AKAP2, PAM, PANK1, PANK3, PANX1, PAPPA, PARP12, PARP3, PARVA, PATL1, PBLD, PBRM1, PBX3, PBXIP1, PCBD2, PCDH7, PCDH8, PCDHB15, PCDHB2, PCDHB9, PCDHGB6, PCDHGC3, PCMT1, PCSK6, PDCD2L, PDE10A, PDE4B, PDE7B, PDGFD, PDHA1, PDHB, PDHX, PDK1, PDK2, PDK4, PDLIM1, PDLIM3, PDLIM5, PDPN, PDSS2, PDXK, PDZK1IP1, PEA15, PELO, PFDN5, PFKP, PGAM2, PGK1, PGM1, PGM2L1, PGM3, PGPEP1, PHACTR1, PHACTR3, PHAF1, PHF12, PHLDA1, PHLDB2, PHYHD1, PHYKPL, PI4KB, PIAS1, PICALM, PIERCE1, PIEZO2, PIGS, PIK3C2A, PIM2, PIN1, PIP4K2A, PIP5K1B, PITX2, PJA2, PKIA, PKM, PKP2, PLA2G4C, PLAAT4, PLAC8, PLD1, PLEKHA2, PLEKHA5, PLEKHJ1, PLG, PLIN2, PLN, PLOD1, PLP2, PLPBP, PLS1, PLS3, PLTP, PLXNA1, PLXNC1, PM20D2, PMEPA1, PMPCB, PMS2, POGLUT1, POLR1H, POLR2I, POPDC1, POPDC2, POU2F2, POU4F1, PPA2, PPARA, PPARGC1A, PPFIBP1, PPIB, PPIC, PPM1B, PPM1K, PPME1, PPP1CB, PPP1R12B, PPP1R14C, PPP1R3B, PPP1R3C, PPP1R7, PPP2R3A, PPP2R3B, PPP2R5A, PPP2R5B, PPP3R1, PPP6R1, PPTC7, PRADC1, PRDM16, PRDM5, PRDM6, PRDX3, PRDX5, PREP, PRG4, PRICKLE1, PRICKLE2, PRKAA1, PRKACA, PRKN, PRMT1, PRORP, PROS1, PRP4K, PRRG1, PRRG3, PRRX1, PRSS35, PSENEN, PSMA2, PSMA6, PSMC6, PSMD7, PSMF1, PTGES3L, PTGS2, PTP4A2, PTPN13, PTPRD, PTPRE, PTPRZ1, PTTG1IP, PUM3, PWWP3B, PXDN, PYGM, PYURF, QKI, RAB11FIP3, RAB12, RAB1A, RAB21, RAB31, RAB32, RAB3GAP1, RAB5A, RAB5B, RAB6B, RAB7A, RABL6, RAD23A, RAE1, RALGAPB, RANBP9, RAP1GDS1, RAPGEF6, RARA, RASAL2, RASGRP3, RASL11A, RASL11B, RBL2, RBM20, RBM22, RBM24, RBM33, RBM8A, RBP4, RBPMS, RBPMS2, RC3H1, RCAN1, RCC1L, RCN3, RCSD1, REEP1, REEP5, RERE, RETREG1, RETREG3, RFK, RFTN1, RGL2, RGPD6, RGS3, RGS4, RGS8, RHEB, RHOBTB3, RHOJ, RHOQ, RILPL1, RINT1, RIOK3, RIOX2, RIPK1, RMDN3, RNF10, RNF115, RNF121, RNF14, RNF166, RNF181, RNF25, RNF8, RNH1, RNLS, RO60, ROBO1, ROPN1L, RORA, RPL22L1, RPL26L1, RPL35A, RPP25L, RPRD1B, RPTOR, RRAD, RRAGA, RRAGD, RRP8, RSRC2, RSU1, RTCA, RTL8C, RTN4, RUNX2, RWDD4, S100A4, S1PR1, SAA1, SACS, SAMD4A, SAMTOR, SAP18, SAT1, SAYSD1, SC5D, SCAF11, SCAF8, SCAMP5, SCCPDH, SCG2, SCG3, SCMH1, SCN1B, SCO1, SDCBP, SDHA, SDHAF2, SDHB, SDHD, SEC61A2, SEC61G, SELE, SELENON, SELENOO, SELENOW, SENP5, SEPHS2, SEPSECS, SERGEF, SERINC1, SERPINA3, SERPINE1, SERPINE2, SERPINF1, SERPINH1, SETBP1, SETD1B, SETD2, SETD3, SETD7, SETX, SFXN4, SGCA, SGCB, SGCE, SGF29, SGMS1, SGTB, SH3BGR, SH3BGRL, SH3BP4, SH3GL3, SH3GLB1, SH3PXD2A, SHB, SHOC2, SHROOM2, SIK1, SIK2, SIPA1L1, SIPA1L2, SIRPA, SIRT5, SLC12A6, SLC15A4, SLC17A5, SLC17A6, SLC18A2, SLC1A2, SLC20A1, SLC22A3, SLC25A16, SLC25A20, SLC25A23, SLC25A3, SLC25A39, SLC25A4, SLC25A5, SLC28A3, SLC30A1, SLC31A1, SLC35E3, SLC35F1, SLC36A1, SLC38A8, SLC39A7, SLC44A5, SLC46A3, SLC4A1AP, SLC4A3, SLC4A4, SLC5A1, SLC6A14, SLC7A6, SLC8A1, SLC9B2, SLCO2B1, SLCO5A1, SLIRP, SLIT1, SLIT3, SLMAP, SLPI, SLTM, SMARCD3, SMG1, SMIM19, SMPX, SMYD2, SNAP23, SNAP25, SNAPC5, SNF8, SNRNP48, SNTA1, SNURF, SNX14, SNX25, SNX3, SNX9, SOBP, SOD2, SOD3, SORBS1, SORBS2, SORCS1, SORCS3, SORD, SORT1, SOX4, SOX5, SOX6, SP2, SP6, SPACA9, SPAG6, SPECC1, SPEN, SPIRE1, SPOCK3, SPPL2A, SPRYD3, SPTAN1, SPTB, SPTBN1, SQSTM1, SRI, SRP14, SRPK3, SRPX2, SRSF12, SSH2, SSR1, SSTR1, ST3GAL1, ST3GAL6, ST6GAL1, ST6GALNAC5, ST8SIA2, STAT4, STAU1, STING1, STK33, STK38L, STK39, STN1, STON1, STPG1, STPG2, STX11, STX16, STX7, SUCLA2, SUCLG1, SUGT1, SULT1C2, SUPT4H1, SURF4, SUZ12, SWI5, SYDE2, SYNGR2, SYNJ2, SYPL1, SYPL2, SYT11, SYTL5, TAF6, TAFA4, TAGLN, TAGLN3, TANGO2, TAOK1, TARS2, TARS3, TATDN3, TBC1D19, TBC1D22B, TBC1D9, TBL1XR1, TBX2, TBX20, TCAP, TCEA1, TCEA3, TDG, TEKT1, TENT5A, TERF2IP, TESC, TET1, TEX261, TFDP2, TFPI2, TGFB1I1, TGFB2, TGFBR1, TGM2, TGOLN2, THBS1, THRA, THUMPD2, TIGD7, TIMM17A, TIMM23B, TIMM8A, TIMM8B, TIMP1, TIMP3, TIPARP, TLE5, TLL1, TM4SF1, TMED10, TMED2, TMED5, TMEM127, TMEM135, TMEM14C, TMEM163, TMEM167B, TMEM176A, TMEM185A, TMEM230, TMEM263, TMEM41A, TMEM47, TMEM59, TMEM59L, TMEM63B, TMEM71, TMOD1, TMOD2, TMTC1, TMX4, TNFAIP3, TNFAIP6, TNFRSF10D, TNIK, TNIP3, TNNC1, TNNI3, TNNI3K, TNNT2, TNS3, TOB1, TOM1L2, TOMM40L, TOMM6, TOMM7, TOX4, TP53INP2, TP53RK, TPCN1, TPI1, TPM1, TPM2, TPP1, TRAPPC4, TRAPPC6B, TRAPPC8, TRDN, TRIB1, TRIM23, TRIM24, TRIM54, TRIM55, TRIM63, TRIM72, TRIP12, TRIP4, TRMT1L, TRPC1, TRPM4, TRUB1, TSC1, TSC22D3, TSNAX, TSPAN12, TSPAN7, TSPAN9, TSPYL5, TTC19, TTC33, TTC7B, TTN, TUBA1A, TUBB2A, TUBB6, TXNDC15, TXNDC17, TXNDC5, TXNIP, TXNRD1, TYW5, UBA3, UBA52, UBAP2L, UBB, UBE2D3, UBE2E1, UBE2E2, UBE2F, UBE2K, UBE2L3, UBE2Q2, UBE2W, UBE3B, UBIAD1, UBR4, UBXN2A, UEVLD, UGCG, UGP2, UIMC1, ULK1, UNC13B, UNC45B, UNC50, UNC5CL, UNC79, UPP1, UQCR10, UQCRC1, UQCRC2, URM1, USP13, USP2, USP22, USP33, USP46, USP9X, USP9Y, UTP23, VAMP2, VASP, VCAM1, VCAN, VCL, VCPIP1, VDAC1, VDAC2, VEGFA, VEZT, VKORC1, VLDLR, VMP1, VPS13C, VPS13D, VPS54, VTI1A, VWA8, VWC2, WARS1, WBP2, WDR13, WDR19, WDR37, WDR49, WDR7, WEE1, WIPI1, WNK1, WNT2, WSB1, WWC3, WWP1, WWTR1, XBP1, XIRP1, XPO4, XPR1, XRCC4, XRN2, YARS1, YBX3, YEATS2, YIPF5, YKT6, YPEL2, YPEL3, YWHAE, YWHAG, YWHAZ, ZBED5, ZBTB4, ZBTB44, ZC2HC1A, ZC3H13, ZC3H15, ZDBF2, ZDHHC14, ZDHHC23, ZDHHC3, ZEB2, ZER1, ZFAND2A, ZFP30, ZFR, ZMYM4, ZNF106, ZNF112, ZNF148, ZNF155, ZNF207, ZNF211, ZNF24, ZNF250, ZNF277, ZNF382, ZNF398, ZNF407, ZNF436, ZNF507, ZNF512, ZNF529, ZNF552, ZNF585A, ZNF593, ZNF597, ZNF605, ZNF621, ZNF639, ZNF697, ZNF701, ZNF704, ZNF778, ZNF787, ZNF91, ZNRF2
